Gene lists read by software from the paper's tables and supplementary files (Rummagene). Names were converted to human gene symbols, whatever the organism studied; row order is not kept.

Genes (1572): ARHGAP30 TAGLN RALYL APLP2 MAST2 ZFAND6 ZNF37A NAA11 ZNF354C PCM1 ACTN2 NSDHL DGKD GRIK1 CUL7 TMEM215 ATP1A1 TMSB15B PJA1 DNMT3B SMURF1 SMARCD3 CGNL1 PRKACA GALNT4 TCERG1L NEK11 ZNF205 DUOX1 ITPKC SYNE2 LARP1B CDH6 PLK2 HNRNPH2 BECN1 RPRD1B EXOC6 RAB3D SETD2 PDHA2 FNDC11 RAD23A TECTA RBM41 CDC50B PFKP ZNF517 RAD51AP2 GPHRB SEC14L3 TTBK2 PCBP2 ACTL6B SEPTIN6 CSNK2A3 FDXACB1 MTSS1 MARK1 PRKCG KCNC4 KIF1B TRIM23 ARHGAP29 SBNO2 NFIA CCZ1 STIM2 ACTC1 RNF157 NCAN DEFA3 CPN2 DOC2B MEX3B RAPGEF3 GLI3 STK25 SRSF8 PMS2 GMPR ASPH ARL8B DOP1A MOB1A SLC25A52 DIS3L ENO2 FCGR3A UNC13B FAM89A C9 NRIP1 CHP1 CDK4 AP4B1 SAG GSTT2B HOOK1 YWHAG ABI2 HNRNPDL ZMIZ2 OSBPL10 PRMT8 KIF5C PTGS2 IRF2BPL UNC13C ALDH1A2 RPS6KA1 DOCK8 NLN SFXN2 ARPP19 PDE1A DMD STK3 CDK12 LGALS8 AKR1C1 RBM5 TCEAL5 UCK2 THBS3 CA3 PFKFB3 RDX SENP1 NAP1L4 HMCN2 NSD1 AOX1 GALNT14 SEC24A NEB EIF1AY TBC1D12 CAMK1G VAPB SRGAP2B KIF5A GTF2I NR1H3 ITPR1 FRK ZNF70 FBN2 TOP1MT PRPS1L1 AKT1 CRB2 SMARCC1 CACNG2 JAKMIP1 BRWD1 HPS6 LRRC4C MYPN ZDHHC13 PLXNA1 SRSF7 PPP2R2D PGRMC2 NTRK3 NACC2 TNIK PHYHIP KRT2 CSF1R PIP4K2B EIF4A1 CYFIP2 CRY2 HCN3 H2AZ2 STRN3 LILRB2 PRKCB MKLN1 GK3 ATP2A3 PPP2R5B TBL1X KSR2 AGBL1 ACSL1 STAT5A HBD DYNLRB2 GRM4 TSGA10 DYNC1LI1 KIF3C MSN SLFN11 INPP5B STX1A SRGAP1 HIP1 SPTB SLC4A7 STX10 PRKAA2 ACTR3C TUBB6 LDHAL6B CLGN ADAMTS17 ST7L SYCE3 CUL4A MAT1A RCBTB1 B3GAT1 PRSS23 CARD16 PABPC3 UBE2NL LAMC3 FLNC CASKIN2 HLA-B PACSIN2 RHOC CFHR3 CTPS1 PLGLB2 ZHX3 CAPNS2 C4orf50 LRFN5 LRRC4 AKR1A1 GSTM5 RRM2 ORMDL2 PICALM TMOD3 RNF40 TAGLN2 PSPC1 SPAG9 PLXNA2 CSNK1D ACTR1B MAP3K3 NUMB ADD2 KIF1C GNB4 AGO4 TBPL2 SYCE1L DOCK6 PABPN1L ATP6V0D2 MID2 RALB ADH4 PSMA8 TENM1 KRT32 PRRC2B AKR1C4 PRPSAP1 CGN TNNC1 EIF5AL1 PPFIA4 PRSS36 HSPA12B TRAPPC8 ERBB2 CACNA1D RPS4Y2 CRK FERMT1 CDC42BPA ATXN3L PAK4 REPS2 SIN3B SP140L MACROH2A2 PPP2CB HNRNPCL2 LYSMD1 E2F5 HDGFL3 MMP11 PRKAR1B RAB4B RAB35 PCDHGB7 EDNRB MAOA LPA DDTL ANO4 ANXA5 MAGED1 SLC1A6 CDKL5 ICA1L GTF2E1 SAFB2 SMG5 ISLR CNKSR3 DLG1 THADA SMARCA1 AKR1E2 CD93 HSPA4L CKM C19orf73 PRKACG GOLGA5 SEC23A SYN2 TMCC2 CDK3 LIN7B CACNA1E NRXN1 SYCP2 DPF1 PCBP3 METTL2A ABHD13 PBX2 NR2F2 RAI14 CHD5 CASTOR1 ALG1L2 ALG10B CYB5R1 KNOP1 ADGRL2 MCCC1 SCN3A TAF9 NOL4 UBP1 PRPH PAPSS2 WNK4 SMARCE1 ITPR3 LIN7A BLM NAV3 PCMTD2 NBPF11 DRC11L TMOD4 HBZ SEPTIN2 NID1 DPH7 GBP2 STRIP2 GFPT2 GDI2 KCNT2 OXSR1 HMGCLL1 CETN1 ARHGEF9 HPCA HPR AP1S2 BTBD1 PAK2 CLEC16A KANK2 TIMM23B RAB27A HNRNPF NPL GOLPH3L RBFOX1 DIP2C SLC1A4 ZNF202 ERLIN1 PPIAL4G DCLK3 MAPK3 ARHGEF10 AKT2 VPS4A HFE USP27X MORC1 ARFGEF2 ADGRB2 MYO9B RBM24 COPG2 PKP4 PYGL SERPINA2 TBC1D9 KIF3B RPL10L GSK3A MAPKAPK3 CNTNAP3 TXNDC5 SYNJ2 SNX32 LRRC8C KPNA3 BUB1B CRY1 TRIM39 ANKRD13D ZNF33B HMGN3 CYRIA H3Y1 TUT7 PITPNB UGGT2 RASSF4 RAB1B ARFRP1 GRIA4 SDK2 RYR1 FAT1 ATAD2 EIF1B PTP4A1 EP300 USP9Y LRRTM2 CBR3 PDK3 DLG2 SLC25A23 UBE2D2 CHST7 CTBP2 SCAF8 RAC3 KRT24 GRM1 NPTX2 TRAPPC2B PTK2B FAM171A2 IFFO2 SYBU IDH3G UBE2Q2 CLVS1 RUFY2 SLC6A13 COL4A5 HK2 STXBP3 FABP4 SCHIP1 RAB2B TAP1 MAD2L1BP AARSD1 CPT1B DNHD1 TGM4 ABCA1 MTA3 USP6 TAOK3 PF4V1 RABL2A CHML UBTD1 SLC7A2 AP1M2 IFIT2 ENO3 FAM219B ATP1A4 PPP4R3B KRT80 AGO3 IDI2 PRSS1 HLA-DRB1 YES1 MARF1 SAMD9L CAMK2B ARHGAP33 MAGOHB ABCB4 EEF1B2 PHKA2 ROBO2 PCDHGA11 SLC2A14 BRWD3 F13A1 C1QL2 GLS2 DIS3 HEATR1 CLK1 COL24A1 BICD1 DCX KIF26A RHOQ VPS11 GLYATL3 DPYS OR4K3 CRMP1 SLITRK3 PARP2 ZEB2 TLE4 ATAD3C TBL1Y KRT31 CHN2 EVPLL CEP95 MEIOC ANKRD18B SIX5 PGK2 RAC2 PTPRN2 DPP10 SLC17A6 GMFG TLN2 GREB1L PAPOLB SHC4 DLG3 CDK2AP2 SORCS1 SETSIP RLF THEMIS2 AGAP1 CAMKK1 GRK3 PREX2 MTMR7 WDR72 NOS1 GBP3 ALDH1A1 KPNA5 MYO1A SMAD1 NUDT13 RAPGEF6 ARPC5L TOP3A TRIOBP TPM3 ANGPTL1 RAB11A USP32 RTTN SNX22 CABLES2 CDO1 MYO1G PHC2 PDE1C ABL1 NONO DIP2A SAR1B C1orf74 TPM1 GGPS1 NT5DC4 PRKCH DHRS4L2 NIPSNAP1 WNK2 ASAP2 SERPINB8 PBX3 SLC12A1 BIRC3 KIF13B ASCC1 LTN1 GNA11 CHUK EML5 RC3H1 FAHD2B COMMD5 CPEB2 ATCAY IQSEC2 NIN CBLB POM121 RCOR1 ZKSCAN4 PRKAB2 AFG3L2 RIOX2 FAM120C RABGAP1L ITGB6 HABP4 LOC102724197 FLYWCH1 NRXN2 MARK3 TFDP2 KCTD1 MTHFR H4C7 CACNB2 LMNB2 MAP3K15 SLC25A13 ANK3 ACSL4 LRRFIP1 DVL3 HELQ KDM2B TFCP2L1 PPIE CACNA1C DAAM1 CCT4 HMGB2 UTP14C SLC25A6 RBMXL2 MAPK9 FGGY GLRA2 BNIP3 COG3 GJC1 NUDT4B YBX3 SH3GL1 CCDC7 LLGL2 BRINP3 CSNK1G1 KLC4 PRKD3 CHD3 ATP2B2 MCM9 TAF1L ROCK1 CHD6 ARHGEF6 CAND2 NUDT11 MTBP GNAT3 SLC44A4 NPR1 LRIG3 GNPDA2 ARF4 PPP2R2C PTPN14 CFHR1 PMPCB PDE4C CDKN2B TMED4 SEC24D VPS13A MYH14 PMM2 PARP12 MYO5B SHROOM3 RSPRY1 LRRFIP2 IL17RE HTRA2 LAMB1 FADS1 GSPT2 DDX50 ARR3 CFHR2 SPTBN2 UBC PCDH12 HOMER2 EFR3A RPL36A ARID1B PPIC TCTN3 SULT1A4 PRKAR2A HSPA2 POTEE DDX3Y JUP PLCB2 GPATCH3 CFAP77 MAP3K8 MAP1A WNK3 DNM3 PPP1R9A KBTBD2 PCNX1 TUBE1 NOVA2 DGKI CADPS2 KCNA3 SEMA5B PANK3 DVL1 SLC25A18 IQGAP3 CPS1 IFRD1 LCP1 TOM1 OSBPL6 PPM1B HDAC1 HSD3B1 UBQLN2 RPS2 KIAA1549L SRSF9 PARP9 NEDD4 H2AC21 EPB41 KPNA6 CYB5R2 MTCL1 H2AC1 KCNC1 PELP1 RBM15 CARNS1 CDK16 RAB6A RBBP7 AHCYL2 PRTFDC1 HNRNPR RRAS MZT2A DCUN1D2 IPCEF1 ZNF12 CTAGE1 ARFGAP3 RGPD3 MSI1 DDC UBE2V2 TRA2A RNF2 ANGPTL6 PALM SLC4A5 BTN3A1 ERP44 VIPAS39 TCF4 ATP6V1C2 HSPA1B MFN1 RFX7 KLC3 WDR87 ERC2 GIPC2 HKDC1 YY2 KRT7 ITSN2 SAMSN1 CNNM2 WASHC2C ATP1A2 TMEM151A PDK1 CEBPZ MAPRE1 BBS10 EPHB4 HDAC5 VPS26A HMGCS2 ACTG1 DOCK3 PLCB3 SYN3 SBF2 KCNAB1 ATP2B1 RANBP10 MOAP1 FARP2 SYCP1 ATP6V0A4 SLC4A8 RYR3 RHEB MAPK13 NTN3 FBLL1 LRP1B EVL BRD4 LIMK2 ANKRD13B PANK4 GABARAP LINGO2 NDUFC2-KCTD14 CAB39L MITF TENM2 ORMDL3 ELFN1 PYGM SRC LRP8 YTHDF1 PRAME OSBPL7 CEP104 KLC2 KCNN2 CD302 KRT20 ABCA9 BDH1 RGS6 KANK4 ENPP7 LDHAL6A TWF1 GTF2H2C MTARC2 TAOK2 ANKRD44 FER1L5 CASP6 NAB2 USP13 GIT2 RFX2 SYNC APBB1IP MYL6B SMAD3 XPNPEP3 RAB6D ZYG11A NPC1L1 INPPL1 DOCK9 ARHGAP4 PPA2 TBC1D8B SNX19 CACNA2D2 U2AF1 UBE4B SHMT1 BMPR1A NUDT16 CNOT6 RGPD2 CSNK1G2 ANKRD17 ZNF628 KIF2B APPL2 RBM26 RASAL2 CELF2 PPP3R2 MAPK8IP2 OR4A5 PLAAT5 L3MBTL2 RASGRF1 RASA4B MYO1F PNMA2 SEPTIN9 SYT2 ELMO2 GABRB2 QARS1 TRIM3 CCL21 FMR1 UTY DDX39A DDI1 CPEB4 YJU2B TJP2 EIF4G3 RAB11FIP1 SPRED2 MAFK HNRNPA1L2 OR2M5 CBX5 RAP1B NAA15 GATAD2A UBE2D1 BCR KRT3 HRAS ZC3H11B KRT17 RPL26L1 FAM47E CAMK2D PDIA4 ARF1 USP4 CAMK1 SNRPA TARS3 PHF8 CNOT10 ARPP21 PRRX2 PZP DOCK2 RNF175 AHNAK2 GBP7 ANKS1A RBM4B PPP1R12B MTMR2 PKN2 AP1B1 DNAI7 SNRPG IDH1 CACNB1 PTBP3 PAK6 EIF2S3B SLC8A3 NEDD4L NME1 MAP1LC3B STK10 IMPDH1 MAGI1 RIC8B PDGFRB DYSF NRAS APBA2 STX3 ATL2 AKR7L ABTB3 SLC25A5 CTNNA1 RRAGD HDLBP DTNB ARAF HIGD1C PPP1R2B USF1 PGAM2 RAP1GAP2 RBM23 NOX1 NLGN4Y PTPRE WDR5B MTERF3 SIPA1L2 RLN1 NMT2 ZFP42 NDE1 RANBP6 DGCR6L SNX5 SOX5 RALGAPA2 NXT1 TMEM184B ANGPT2 KCNIP1 ZC3H7B PIK3R3 CTNNA3 MYO5C NXPH2 DGKA PIK3R2 ASIC2 RAB9B RTL8B STRBP CORO1B TUBB8B IGF1R KRT28 MAP2K3 MICAL1 CAP2 USP12 MERTK PPHLN1 KALRN KDM5D PDPK1 CDK5RAP2 SLC10A5 ZIM2 GNA12 SRSF12 SRGAP2C PYCR1 PABPC4L ADGRV1 CBX3 RAP2C SNCB SULT1A2 CPLX4 ADCY4 PCK1 WWP1 CLPB LUC7L FLNB PFKL HTRA3 ACACB ALDOA CLEC4G LRRC8E ZNF483 ALDH1B1 SLC12A4 KCTD16 EPPK1 PABPC4 PIP4K2C H2AC18 RBMXL1 PPP2R5E HECW1 CCT6B DOLPP1 SPIN2B RAB40C CACHD1 PIAS2 GLUD2 CDNF NCKAP1L XIRP2 GNAL PHKG2 HUWE1 MRC2 SECISBP2 KATNA1 FAM50B PON3 RNF123 PTPRS EPB41L3 OXCT2 TGFBRAP1 KDM3A GTF3C1 MX2 NT5C1B RAB6C BYSL FXR2 PPFIBP1 EPHB1 SCN4A PHYKPL DIRAS1 VDAC3 CLIP1 TACC2 LRATD1 ABHD17A PPFIA1 KCNH2 APBB2 MAPRE3 EIF3CL BNIP2 TUBB CPNE9 MATK RPL3L DES TCEA2 TIGD5 AGPAT2 EML2 SLC12A7 TUBB2B TMT1B BMP5 GPT2 CYTH2 SFXN3 GLB1L TPM2 GABRG1 CFAP58 BTAF1 SESN2 DNAJB4 CBS UBE2L5 ZNF260 PCLO AP3B1 EIF5A2 CLASP1 EZH1 DDX60L LIMS2 RAB8A NAPA CPNE8 FGD1 ATP2A1 PAIP1 TUBG2 BZW2 ALDH1L2 HSP90AB1 TSLIG3A R3HDM2 KCNF1 ATR EPN3 ZDHHC9 DLGAP2 HCN4 GALNTL6 SRSF4 WDR44 CLTA MAP2K2 CALB1 RPEL1 GGTLC1 PNMA6E TEX15 PCDHGB2 LRRC32 TOP2A ADH1A ACOT1 FREM1 HDAC9 GATD3 CKMT2 FAM184A RAB3C PPM1K AMPD1 ACTA2 ARPC1B DPYSL3 SATB1 GABPA MTM1 UQCRHL NR1D2 FBXL2 SIRPB1 DDX60 ZBTB45 AK5 FSTL4 WDFY4 THRAP3 MAP4K2 ISG20 RRAGB CROCC EGLN3 TNPO1 SNX3 NOTCH3 TUBA1B REEP1 RPS27L TAF15 RTL8A LRRC1 PRKAG3 GRM2 DHX16 SERPINB12 PLXNA3 ABCC9 UBE2B SH3PXD2A EFNB2 MRTFA RADX TXLNG TNKS2 C4orf36 NFIC IPO8 FUBP1 INA POLN SOS2 STOML3 GALNT1 BOD1 EFTUD2 ZNF652 MYH10 DYNLL2 TOR1AIP2 ATP9B SMARCA4 MPPED1 MYH11 GJE1 APC2 BTN2A2 HARS2 SLC1A7 KCNIP3 PYHIN1 PFKFB1 PRC1 GPSM2 KRT85 CUL3 OSBPL5 CDH4 NAT14 FMNL3 PPP2R5C MINPP1 NLGN1 TBL2 EHBP1L1 HPCAL4 PPIP5K2 HEXIM2 IFIT1B RAD17 PTPRM KCNJ8 SNX2 MAF1 SORBS2 SPTBN4 ITPKA UBE2E3 LRRTM3 GAPDHS DNAJB7 FOLR3 NBEAL2 DPP9 STK38 OGDHL MTMR4 RILPL2 YWHAB HLA-DRB5 ATAD3B FMNL1 STAB1 GIPC3 PDS5A LPIN2 NLK ATP8A2 VAMP3 ESRP2 TRIM67 PCDHAC2 MEIS1 PGAM4 RHD RAPGEF5 AKR1B15 DDAH2 FRMD4A ATP1B4 OR12D3 PCYT1B GRID2 RDH12 SMARCD2 GPC6 ANK1 LSM14A ORM2 SV2C TLK1 SLC4A3 NKD1 TYK2 DCST1 NFIB DENND1C STK36 SORBS3 UBN1 ZFX AFAP1L1 SERPINA7 CCDC166 SLC27A4 SEPTIN10 EPB41L1 NALCN MYRF SLC25A30 NOMO3 DYNC1I1 STAG2 ACSL5 DOCK11 SEMA5A TMEM245 FNIP2 CFAP65 STMN2 HBG2 MACF1 COL4A4 PTPRF FKBP9 PHLDB3 DOC2A RHOJ SEPTIN4 MICALL2 LRRC7 SNRPN PLS1 EPB41L4B ALDH1A3 DENND5B SCN9A KIF21B LIMS4 KBTBD7 ARFIP1 DDX5 CDC42BPG CLTCL1 LRBA REV3L PLCB4 TAF4B HSP90B1 TSC22D1 NR0B2 AP2A1 FEZ2 RPS6KA3 ANXA4 RPS4Y1 MINK1 RHOT2 PURG B3GNT6 PCDHGA7 CALCOCO1 PRPS2 AP1G2 BTRC EFHD1 SH2D4B MED12L STK26 CDK8 FGF14 DDX19B SHISA7 PPP3CB LSM14B SEC61A2 BMP2K ENTPD1 ATP6V1E2 EHD1 BRPF3 SSBP3 TRIM34 INTS6L CFL2 DNM2 PRDX1 TTN ADAP2 ARID4A KRT6B NRXN3 RAB33A C4A CSTF2T ARRB2 SPIN3 STAG1 EHD4 RIMS3 CSNK1A1L NARF ZC3H12C SNTB2 CYTH1 MICAL2 CHD9 ATP6V1G1 PRDX4 NAA16 EEF1A2 LZTS2 SLC12A6 SLC35B4 ATP2B3 ANXA13 SLITRK6 FRMD4B GRK6 WWOX SYT5 CORO6 PPP2R1B TAP2 PPP1CA PCDHB10 POU3F4 BTN3A2 STAU2 RIPK2 ATP5MGL RPS6KA4 CAPZA1 TCEAL2 MAPK8 BRSK1 PRKAG2 AP3M1 ZBTB21 MYL12A TIA1 HNRNPLL ANP32B UAP1 DMXL1 CAMK2G KIF13A PPP1R13B NCK1 DDX25 IQCM PKLR PLXNB3 TENM3 NAALAD2 RAB21 LAMA4 GNAI1 GNA14 ATP6V1B1 POLD1 CDH7 ACTN3 PIK3CD TUBB4B ACTR3B PAK3 PDE4D NGLY1 GNB2 RPLP1 KRT15 HAPLN3 DYRK4 RNF125 SLC16A3 PUM2 MBNL2 MYO19 GRIA1 NIPSNAP3B STT3A GNB3 GYS2 RAB22A ARHGAP23 NEK6 BSG CABP2 DSCAM FYCO1 GYS1 IRAG1 PABPC1L MORC2 CTBP1 HCN1 TRIM33 PSME4 TBC1D22B OSBP2 G3BP2 ACTN1 HCK CSMD1 CDK11B C1orf87 GAD1 GSTM1 HLA-C CDS1 STAM2 GPX2 DPY19L2 ELAVL4 COQ10A MIDN MRPS34 PLGLB1 SIGLEC5 CENPU TBC1D4
Column: 41467_2023_39828_MOESM3_ESM.xlsx-1a-Unnamed_36; 41467_2023_39828_MOESM3_ESM.xlsx-1b-Unnamed_36
Caption: by randomizing the mass shifts of individual PSMs (unshuffled PSM list at Supplementary Data **1a**)  Supplementary Data 1

Paper: PMC10338467
